Paper: PMC12059548
Source: Rummagene, which extracts columns of genes from supplementary tables. Genes are given as human symbols even where the study used another organism, and not in the table's order.

Column: NPH-246-2059-s002.xlsx-Table_S11-Unnamed_2; NPH-246-2059-s002.xlsx-Table_S11-Unnamed_3
Genes (11): BBS9, C12orf57, C2, C3, C4A, C5, C6, C7, C9, PLAC8, SUPT20H
